Source: Rummagene, which extracts columns of genes from supplementary tables. Genes are given as human symbols even where the study used another organism, and not in the table's order.

Genes (31): ACTA2, ACTC1, APOB, BRCA2, CACNA1S, DSC2, DSG2, DSP, GLA, KCNH2, LMNA, MSH2, MSH6, MYH11, MYH7, MYL2, MYL3, MYLK, NTRK1, PCSK9, PMS2, PRKAG2, SCN5A, SMAD3, TGFBR1, TGFBR2, TMEM43, TNNI3, TNNT2, TPM1, TSC2
Column: v1.xml--Phenotype

Genes (23): APC, BRCA1, COL3A1, FBN1, KCNQ1, LDLR, MEN1, MLH1, MUTYH, MYBPC3, NF2, PKP2, PTEN, RB1, RET, RYR1, RYR2, SDHD, STK11, TP53, TSC1, VHL, WT1
Column: v1.xml--Gene

Paper: PMC3727274
